Paper: PMC11882939 (part 1 of 4)
Source: Rummagene, which extracts columns of genes from supplementary tables. Genes are given as human symbols even where the study used another organism, and not in the table's order.

Column: 42003_2025_7842_MOESM2_ESM.pdf-5-HIST3H2A
Genes (25): APOC1, AURKA, AURKB, CCNE1, CDC45, CDCA8, CDK1, COL7A1, COXFA4L3, H1-2, H2AC18, H2BC5, ISG15, KIF2C, MEST, NEK2, NICOL1, PABPC1L, PLK1, RARRES1, RECQL4, TMEM132A, TPX2, UHRF1, ZWINT

Column: 42003_2025_7842_MOESM2_ESM.pdf-6-TUBB3
Genes (25): ASF1B, BIRC5, CCNB2, CDC6, CDCA3, CDT1, DLGAP5, FOXM1, GINS1, IER5L, IFI27, IGSF9, KIF20A, KIFC1, ORC6, PAQR4, PLAU, PODXL2, PRSS8, RHPN1, SPAG5, SYNE4, TK1, TOP2A, TRIP13

Column: 42003_2025_7842_MOESM2_ESM.pdf-7-CCNB1
Genes (23): APOBEC3B, ARHGAP8, CCNA2, CDCA5, CDCA7, E2F1, FABP6, H2BC12, HMGB3, KIF23, MCM2, MKI67, NDC80, NUSAP1, PCLAF, PKMYT1, POSTN, SCD, SLC19A1, SLC39A4, TACC3, TONSL, UBD

Column: 42003_2025_7842_MOESM2_ESM.pdf-8-FCGR3A
Genes (23): BUB1, C12orf75, CCL18, CEP55, CHTF18, CKS2, DBNDD1, ECT2, EZH2, GALNT14, H2BC21, H4C14, HILPDA, KIF11, MAD2L1, MFAP2, NUP210, PBK, SLC5A6, STMN1, UBE2T, UPK2, USP18

Column: 42003_2025_7842_MOESM2_ESM.pdf-9-TRIB3
Genes (25): CENPF, CENPU, CHEK1, ECE2, EPCAM, FANCI, FBXL6, FCHO1, GGH, GINS2, GRB7, IFIT3, KIFC2, LMNB1, PAFAH1B3, PRC1, RCC1, RRM2, SOX4, SPAG4, TINAGL1, TRPM2, TYMP, UNC13D, VGLL1

Column: 42003_2025_7842_MOESM2_ESM.pdf-10-NFE2L3
Genes (25): BRCA1, CDCA4, CENPM, COL17A1, DHCR7, DONSON, EIF4EBP1, EPSTI1, FASN, FEN1, GSTM2, H2AX, KPNA2, KRT23, KRT7, LY6K, MUC1, PACC1, RMI2, RTKN, SAC3D1, SKP2, SQLE, TYMS, YDJC

Column: 42003_2025_7842_MOESM2_ESM.pdf-11-ADAM8
Genes (25): AGRN, ANO1, ATAD2, CDKN3, CENPH, CKS1B, CTHRC1, IRF5, ITPR3, KRT18, LARGE2, MCM4, MDK, MTHFD1L, NCAPG2, NMB, POC1A, PTTG1, RFC4, RNASEH2A, TCF19, TIMELESS, TMEM45A, TTYH3, WDR90

Column: 42003_2025_7842_MOESM2_ESM.pdf-12-TLCD1
Genes (23): BPGM, CCNF, DHRS13, DYNC2I2, EFNA4, ERBB2, FSCN1, IGFBP3, JPT1, LRRC45, LY6E, MMP7, MYO19, OAS3, P3H4, POLD1, SLC33A2, SLC52A2, SPHK1, TFAP2A, TNNI2, UBE2S, WARS1

Column: 42003_2025_7842_MOESM2_ESM.pdf-13-MDFI
Genes (25): ADH1B, BCL2L12, C16orf89, CLEC3B, ECRG4, GDPD3, H2AC6, HGH1, IFI44, KNSTRN, LPCAT1, MARCKSL1, MIF, OGN, PCNA, PGF, PI16, PLXNA1, PPP1R14B, PSAT1, SCARA5, SHMT2, UCK2, VIT, XRCC3

Column: 42003_2025_7842_MOESM2_ESM.pdf-14-TNXB
Genes (25): ABI3BP, ADAM33, ADAMTS1, ADGRD1, C7, CAVIN2, CCL14, CFD, DPT, F10, FAM107A, FGL2, FXYD1, GSTM5, IGSF10, ITGA8, ITIH5, NEGR1, NR4A1, PCOLCE2, PDK4, PLAC9, RCAN2, SGCA, TPPP

Column: 42003_2025_7842_MOESM2_ESM.pdf-15-MFAP4
Genes (22): ANK2, CHRDL1, DIXDC1, DUSP1, FOS, FOXF1, GEM, HSPB8, IRAG1, MRGPRF, NR4A2, PAMR1, PDZRN3, PID1, PLCB4, RGS2, SLIT3, SMOC2, SPARCL1, SVEP1, TCEAL2, ZFP36

Column: 42003_2025_7842_MOESM2_ESM.pdf-16-KLF2
Genes (25): ACACB, CADM3, CCDC69, CELF2, COL14A1, COX7A1, CSRNP1, DCN, EPHA3, FAXDC2, GATA6, HSD17B6, JAM2, JAM3, LAMA2, LRRN4CL, PDE2A, PDE5A, PHYHIP, RAI2, STON1, TMOD1, TPSD1, WFDC1, ZCCHC24

Column: 42003_2025_7842_MOESM2_ESM.pdf-17-TSPAN18
Genes (25): APOLD1, AQP1, CBX7, CCDC80, CLDN5, FBLN5, FGF7, FILIP1L, GSN, HAAO, HSPB2, ITPR1, LAMC3, LTBP4, MUSTN1, MYADM, PLPP3, PRICKLE2, RASGRP2, SPON1, SRPX, TCEAL7, TIPE3, TPSAB1, VSTM4

Column: 42003_2025_7842_MOESM2_ESM.pdf-18-CXCL12
Genes (25): ADGRA2, BDKRB2, BMERB1, BTG2, CPA3, CRYM, CSGALNACT1, CYBRD1, FBLN2, GAS7, INMT, KLF4, MATN2, NCALD, NFIX, OLFM1, OLFML1, PODN, RHOB, SLC24A3, SYNE1, TGFBR3, THSD4, TP53INP2, TPSB2

Column: 42003_2025_7842_MOESM2_ESM.pdf-19-FGFR1
Genes (25): ARHGAP6, BIN1, BOC, CD34, CNRIP1, COLEC12, DCHS1, DENND2A, EDNRA, FAM149A, FZD7, GYPC, ITM2A, NFIA, PCDH18, PDE4B, PER2, PKIG, RHOJ, RNASE4, SLC9A9, SPRY1, STARD13, TNS2, TSHZ3

Column: 42003_2025_7842_MOESM2_ESM.pdf-20-PER1
Genes (25): ALDH2, APBB1, ARMCX1, CCND2, COL4A6, GNG11, MEF2C, MGLL, MGP, MMP23B, NPR1, NPR2, NR2F1, OLFML3, PJA2, PLSCR4, PMP22, PRKAR2B, PTPRN2, SOD3, SSPN, TAMALIN, THRA, TIPARP, ZEB2

Column: 42003_2025_7842_MOESM2_ESM.pdf-21-CPEB2
Genes (25): CD302, CLU, CRY2, DLC1, EMILIN1, EPHX2, EVA1C, FRY, GPR183, IGFBP5, JUNB, KLF6, LDB2, LHFPL6, MEIS1, MEIS2, NAP1L5, PARM1, RBPMS, RECK, RPS6KA2, SDC2, SRF, SYT11, TSC22D1

Column: 42003_2025_7842_MOESM2_ESM.pdf-22-TSPYL2
Genes (25): ABL1, ABLIM1, AHNAK, ATP8B2, CC2D2A, CPQ, CYYR1, FOXN3, IL11RA, IL33, KANK1, LPAR1, NFATC4, NFIB, PCDH7, PER3, RCSD1, SCN1B, SGCE, SH3BGRL, TACC2, TCEAL1, TMEM88, TNFSF12, UTRN

Column: 42003_2025_7842_MOESM2_ESM.pdf-23-MAP3K8
Genes (7): CX3CL1, EIF4E3, GGTA1, KCTD12, PBX1, PHYHD1, PPP1R15A

Column: 42003_2025_7842_MOESM4_ESM.xlsx-RI_sgRBPMS-1-GeneID
Genes (2448): AAAS, AACS, AAMP, AARS1, AASS, ABCA2, ABCA7, ABCB6, ABCB8, ABCC10, ABCC3, ABCC5, ABCD4, ABCF3, ABCG1, ABHD11, ABHD14A-ACY1, ABHD14B, ABHD16A, ABHD17A, ABHD4, ABL2, ABTB1, ACAA1, ACAD10, ACAD11, ACAD8, ACAD9, ACADVL, ACBD4, ACCS, ACP2, ACP6, ACP7, ACTB, ACTG1, ACTMAP, ACTR10, ACTR1B, ACTR3, ACVR2B, ACY1, ADA, ADAM17, ADAM8, ADAMTS1, ADAMTS7, ADAR, ADARB1, ADCK5, ADCY3, ADCY6, ADD1, ADGRB2, ADGRF1, ADM, ADSL, AFTPH, AGER, AHCY, AIFM1, AK2, AKAP1, AKAP8L, AKIP1, AKNA, AKR1B1, AKR1C1, AKT1, AKT2, ALAD, ALDH16A1, ALDH3A2, ALDH3B1, ALDH4A1, ALG10, ALG9, ALKBH2, ALKBH6, ALPK1, ALS2CL, AMBRA1, AMD1, AMDHD2, AMT, AMZ2, ANAPC5, ANK3, ANKHD1-EIF4EBP3, ANKMY1, ANKRD11, ANKRD13B, ANKRD13D, ANKRD28, ANKRD36B, ANKRD52, ANKRD54, ANKS3, ANKZF1, ANO1, ANO7, ANO9, ANXA4, ANXA5, AP1G1, AP1G2, AP1M2, AP3B2, AP3D1, AP4M1, AP5Z1, APAF1, APBA3, APBB1, APBB3, APEH, APEX1, APOL3, APTX, AQP3, AQR, ARAP1, ARAP3, ARF1, ARF5, ARFGAP1, ARFRP1, ARGLU1, ARHGAP21, ARHGAP23, ARHGAP26, ARHGAP27, ARHGAP30, ARHGAP32, ARHGAP33, ARHGAP35, ARHGAP4, ARHGAP45, ARHGDIA, ARHGEF1, ARHGEF16, ARHGEF18, ARHGEF39, ARHGEF4, ARHGEF40, ARID1A, ARID5A, ARL16, ARL2, ARL6IP4, ARL8A, ARMC10, ARMCX4, ARPC3, ARRDC1, ARSA, ARSJ, ARTN, ASAH1, ASB13, ASCC2, ASIC3, ASL, ASPSCR1, ASXL1, ATAD3A, ATAD3B, ATAT1, ATG13, ATG16L1, ATG16L2, ATG3, ATG4B, ATG4D, ATG9A, ATOSB, ATP13A1, ATP13A2, ATP1A3, ATP5F1D, ATP5MC1, ATP5PO, ATP6AP2, ATP6V0B, ATP7B, ATPAF2, ATR, ATRIP, ATRX, ATXN2L, ATXN7L2, AUP1, AXIN1, B2M, B3GALNT1, B4GALNT1, B4GALNT3, B4GALNT4, B4GALT3, B9D1, BAP1, BAX, BAZ2A, BBS1, BBS2, BCAM, BCKDHA, BCKDK, BCL2L11, BCL3, BCLAF1, BCO2, BCS1L, BDH2, BDNF, BECN1, BEST1, BHLHE40, BICD2, BICDL2, BID, BIRC2, BIRC5, BLTP2, BLVRB, BMAL1, BMI1, BOC, BOLA3, BPHL, BRAF, BRAT1, BRD2, BRD9, BRF1, BRMS1, BRPF1, BSDC1, BTBD19, BTBD3, BTF3, BTN3A1, BTN3A2, BTN3A3, BUD23, C12orf56, C14orf93, C19orf33, C19orf47, C1D, C1R, C1orf159, C1orf174, C1orf35, C21orf58, C2CD2L, C6orf136, C8orf33, C8orf58, C9orf72, CACNB3, CACNB4, CACTIN, CAD, CALB1, CALCOCO1, CALM3, CAMK1, CAMK2B, CAMKK1, CANT1, CAPG, CAPN1, CAPN10, CAPN12, CAPN2, CAPRIN2, CAPZB, CARD19, CARD8, CARD9, CARM1, CARMIL2, CARS1, CARS2, CASC3, CASKIN2, CASP1, CASP2, CAST, CATSPER2, CBARP, CBLB, CC2D1A, CC2D1B, CC2D2A, CCAR2, CCDC125, CCDC136, CCDC14, CCDC150, CCDC157, CCDC159, CCDC180, CCDC24, CCDC28B, CCDC57, CCDC78, CCDC82, CCDC88A, CCDC88B, CCDC90B, CCDC9B, CCHCR1, CCN1, CCNB2, CCNDBP1, CCNK, CCNL2, CCS, CCT6B, CCT8, CD151, CD164, CD22, CD274, CD276, CD37, CD46, CD55, CD82, CD9, CDC23, CDC37, CDC40, CDC42SE1, CDCA2, CDCA3, CDCA5, CDCA7, CDIN1, CDIPT, CDK10, CDK11A, CDK16, CDK18, CDK2, CDK20, CDK4, CDK5RAP3, CEACAM19, CELSR1, CELSR2, CELSR3, CENATAC, CENPT, CENPV, CENPX, CEP104, CEP120, CEP131, CEP164, CEP170, CEP192, CEP290, CEP350, CEP83, CEP95, CERS2, CERT1, CETN2, CFAP119, CFAP20, CFAP298, CFAP410, CFAP69, CFB, CFH, CHCHD5, CHCHD7, CHD2, CHD4, CHD6, CHD8, CHID1, CHKB, CHMP1A, CHMP2A, CHTF18, CHTOP, CIAO1, CIAO3, CIBAR1, CIITA, CIMIP2A, CIRBP, CIZ1, CKAP2L, CKB, CLCN2, CLCN3, CLCN4, CLCN7, CLEC16A, CLEC7A, CLIC3, CLK1, CLK2, CLK3, CLK4, CLMN, CLN3, CLPP, CLPTM1L, CLTCL1, CLU, CLUH, CMTM4, CNBP, CNKSR1, CNKSR2, CNNM3, CNOT3, CNPPD1, CNTROB, COASY, COCH, COG2, COG4, COL1A1, COL4A1, COL7A1, COL9A2, COMMD3, COMMD4, COMMD7, COMTD1, COP1, COPA, COPG1, COPS3, COPS5, COPS6, COQ10A, COQ6, COQ7, COQ8A, COQ8B, CORO1A, COX4I1, COX7C, CPLANE1, CPNE1, CPNE2, CPNE3, CPSF1, CPSF7, CPT1B, CPT1C, CRACR2B, CRB3, CREB3, CREB3L4, CREBZF, CRELD1, CRIP2, CRTC2, CSAG1, CSF1, CSF3, CSK, CSNK1D, CSNK1G2, CSNK2A1, CSRP1, CSTPP1, CTC1, CTCF, CTDNEP1, CTNNB1, CTPS1, CTSA, CTSF, CTU2, CUEDC1, CUL7, CUL9, CUTA, CWC15, CWC25, CXCL2, CXCL3, CXXC1, CXorf38, CYB5A, CYB5D1, CYB5R1, CYB5R5, CYBA, CYP1A1, CYP27A1, CYP27B1, CYP4F12, CYP4V2, CYTH2, DALRD3, DAP3, DAPK1, DARS2, DAXX, DBF4B, DBN1, DBNL, DCAF11, DCAF13, DCAF15, DCDC1, DCTN1, DCTN2, DCUN1D4, DCXR, DDB2, DDIT3, DDR1, DDX11, DDX17, DDX19A, DDX23, DDX24, DDX27, DDX39A, DDX39B, DDX3X, DDX41, DDX46, DDX47, DDX5, DDX51, DDX52, DDX55, DDX56, DECR2, DEDD, DEF8, DENND2B, DENND4B, DENND4C, DENND5A, DENND6B, DEPDC1, DERL2, DERL3, DET1, DFFB, DGAT1, DGCR2, DGCR8, DGKA, DGKZ, DHPS, DHRS1, DHRS12, DHRS2, DHRS4L2, DHX37, DHX38, DHX57, DHX8, DHX9, DISP1, DKC1, DLG1, DLG3, DLG4, DMAP1, DMKN, DNAH1, DNAH11, DNAJA3, DNAJB12, DNAJB2, DNAJC11, DNAJC2, DNAJC4, DNAJC7, DNASE1, DNHD1, DNM1, DNMT1, DOCK6, DOCK9, DPAGT1, DPF1, DPH1, DPH7, DPM2, DPP3, DPP7, DPP9, DPY19L3, DRAP1, DRC12, DRC3, DRC4, DRG2, DSN1, DTX3, DUS1L, DUS3L, DUS4L-BCAP29, DVL1, DVL2, DVL3, DXO, DYNC1H1, DYNC1I2, DYNC1LI1, DYNC2H1, DYNLL1, DYRK1B, DZIP3, E2F4, E2F5, E4F1, ECH1, ECHDC2, ECI2, ECM1, ECSIT, EDAR, EDC4, EDRF1, EED, EEF1A1, EEF1D, EEF2KMT, EEIG1, EFCAB14, EFCAB7, EFEMP1, EFEMP2, EFHC1, EFNA1, EFTUD2, EGFL8, EGLN2, EGR2, EHMT1, EHMT2, EIF1, EIF2A, EIF2AK4, EIF2B4, EIF2B5, EIF3B, EIF3D, EIF3G, EIF3M, EIF4A1, EIF4A2, EIF4G1, EIF4G2, EIF5, EIF5A, EIF6, ELAC2, ELF3, ELF4, ELMO2, ELMOD3, ELOB, ELOVL1, ELP1, ELP5, EMD, EME1, EME2, EMG1, EML2, EML3, ENDOV, ENO2, EOGT, EPB41L2, EPC1, EPCAM, EPHA1, EPHB6, EPN2, EPN3, EPS8L2, ERBB2, ERBB3, ERCC2, ERCC3, ERI1, ERLIN1, ERLIN2, ESPL1, ESPN, ESRP2, ESYT1, ESYT3, ETHE1, ETV4, EWSR1, EXOC3, EXOC7, EXOSC10, EXOSC2, EXOSC8, EXOSC9, EZH2, F11R, F12, FAAH, FADS3, FAF2, FAH, FAHD2A, FAHD2B, FAM111A, FAM114A2, FAM131B, FAM133B, FAM135A, FAM219B, FAM234B, FAM241B, FAM3A, FAM50A, FAM76B, FAN1, FANCA, FANCG, FANCI, FANK1, FARSA, FASTK, FASTKD3, FASTKD4, FBF1, FBL, FBRSL1, FBXL6, FBXL8, FBXO27, FBXO9, FBXW5, FCGRT, FCHSD1, FCSK, FDX2, FDXR, FES, FGD2, FGD3, FGFR1, FHIP2B, FIBP, FIG4, FKBP1A, FKBP2, FKRP, FLAD1, FLII, FLNA, FLNB, FLOT1, FMNL1, FN1, FNBP1L, FNDC4, FNTA, FOXP1, FRMD5, FSAF1, FSCN2, FSTL3, FTH1, FTSJ1, FTSJ3, FUS, FXR1, FXYD3, FXYD5, FZD6, FZR1, G6PC3, GABARAPL1, GADD45B, GAK, GALE, GALK1, GALT, GAPDH, GARRE1, GARS1, GATD3, GBA1, GBA2, GBP1, GBP2, GBP3, GCA, GCDH, GDAP1, GDI1, GDI2, GDPD3, GET4, GFUS, GGA2, GGA3, GGH, GGNBP2, GIGYF1, GINS4, GIT1, GLA, GLG1, GLI2, GLS2, GLYCTK, GLYR1, GMFG, GMIP, GMPPA, GMPPB, GMPR2, GNAS, GNB2, GNB3, GNL3, GNPTG, GOLGA2, GOLGA8A, GOLGA8B, GON4L, GORASP1, GPAA1, GPAT3, GPAT4, GPATCH2L, GPATCH4, GPC1, GPD2, GPS1, GPS2, GRB7, GRHL1, GRHL2, GRINA, GRK2, GRN, GRSF1, GSAP, GSDMB, GSDMD, GSS, GSTK1, GSTP1, GSTZ1, GTF2F1, GTF2H2, GTF2H2C, GTF2H4, GTF3C1, GTF3C2, GTPBP2, GTPBP3, GTPBP4, GUCY1A1, GUK1, H2AZ1, H3-3B, HACL2, HADH, HADHA, HAGHL, HARS1, HARS2, HAT1, HAUS3, HAUS5, HAUS7, HAX1, HCFC1R1, HCN3, HDAC1, HDAC10, HDAC3, HDAC6, HDAC7, HDAC8, HDGF, HDLBP, HECTD3, HELLS, HELZ2, HEMK2, HERC5, HERPUD2, HEXA, HEXD, HEY1, HFE, HGS, HID1, HINT1, HIP1R, HIRIP3, HK1, HLA-A, HLA-B, HLA-C, HLA-DMA, HLA-F, HMBS, HMG20B, HMGA1, HMGN1, HMGN2, HMGXB3, HNRNPA1, HNRNPC, HNRNPD, HNRNPH1, HNRNPH3, HNRNPL, HNRNPLL, HNRNPM, HNRNPU, HOOK2, HPS4, HRAS, HSD11B1L, HSD17B2, HSD17B4, HSDL1, HSF1, HSF4, HSH2D, HSP90B1, HSPA9, HSPE1, HSPG2, HSPH1, HTRA2, HTT, HYOU1, HYPK, IBTK, ICAM3, IDH3A, IDH3B, IDI1, IFI16, IFI30, IFI44, IFRD2, IFT122, IFT140, IFT172, IFT22, IFT27, IFT43, IFT80, IFT88, IGF2R, IGHMBP2, IGSF9, IKBKB, IL11RA, IL12A, IL17RB, IL17RC, IL1B, IL32, ILF2, ILF3, ILK, ILKAP, IMP4, IMPDH1, IMPDH2, INF2, ING4, INO80E, INPP5J, INPPL1, INTS11, INTS15, INTS3, INTS6, INTS6L, INTS8, INVS, IPO4, IQCC, IQCE, IQCK, IQGAP3, IRAK1, IRF3, IRF5, IRF7, IRF9, ISCU, ISYNA1, ITFG2, ITGA2B, ITGA3, ITGA5, ITGB1BP1, ITGB4, ITGB6, ITPRID2, ITSN1, ITSN2, IZUMO4, JAG1, JAK1, JMJD7-PLA2G4B, JMJD8, JTB, KAT6B, KAT8, KATNB1, KCNAB2, KCNAB3, KCNN4, KDF1, KDM2B, KDM3A, KDM3B, KDM5B, KDM5C, KDM6A, KHDC4, KIAA1217, KIAA1671, KIF20A, KIF22, KIF2A, KIFBP, KIFC2, KIZ, KLC2, KLF16, KLF4, KLF8, KLHDC2, KLHDC4, KLHDC9, KLHL21, KLHL35, KMT2D, KMT5C, KRABD2, KRI1, KRIT1, KRT13, KRT15, KRT17, KRT18, KRT5, KRT6A, KRT8, KRT80, KRTCAP2, KTN1, L3MBTL1, L3MBTL2, LAMA1, LAMB2, LAMP1, LARGE2, LARP1B, LARS1, LAT, LCN2, LCOR, LDAF1, LDAH, LDLRAP1, LEMD2, LEMD3, LFNG, LGALS9, LIG3, LIMD2, LIME1, LIN37, LLGL1, LLGL2, LMF2, LMLN, LMNA, LMNTD2, LMO2, LOC102724594, LONP1, LPCAT3, LPCAT4, LRCH4, LRP1, LRP8, LRRC41, LRRC46, LRRC51, LRRC57, LRSAM1, LRWD1, LSM7, LSR, LSS, LTA4H, LTBR, LTC4S, LTK, LUC7L, LYPD3, LYPLA2, LYRM9, LZTR1, LZTS3, MACF1, MAD2L2, MAEA, MAF1, MAGED1, MAGED2, MAGED4, MAGED4B, MAGIX, MAGOHB, MAMDC4, MAN2A2, MAN2B1, MAN2C1, MANBA, MANSC1, MAP2K2, MAP2K7, MAP3K1, MAP3K12, MAP3K14, MAP3K6, MAP3K7, MAP4K2, MAP7D1, MAPK10, MAPK12, MAPK7, MAPK8IP3, MAPKBP1, MARCHF6, MARF1, MARS1, MAT2A, MAT2B, MATR3, MAU2, MBD1, MBD6, MBNL2, MBP, MCAM, MCM10, MCM3AP, MCM7, MCM9, MCOLN1, MCRIP1, MCRIP2, MCRS1, MDK, MDP1, MECR, MED1, MED12, MED13L, MED15, MED16, MED17, MED23, MED25, MED8, MEGF6, MEN1, METTL17, METTL23, METTL25B, METTL3, METTL4, METTL5, MFAP2, MFF, MFN1, MFN2, MFSD12, MFSD2A, MFSD8, MGAT4B, MIB2, MICAL1, MICAL2, MICALL2, MICU2, MIEF1, MIF4GD, MIIP, MINK1, MITD1, MKNK2, MKRN1, MLF2, MLST8, MLX, MLXIP, MLXIPL, MMAB, MMP11, MMS19, MMS22L, MNMIP1, MOB2, MOCS2, MOGS, MOK, MORF4L1, MOSPD3, MOV10, MPDU1, MPDZ, MPHOSPH8, MPPE1, MPV17, MRNIP, MROH1, MROH6, MRPL2, MRPL20, MRPL23, MRPL28, MRPL4, MRPL49, MRPL52, MRPL55, MRPS18A, MRPS22, MRPS24, MRRF, MSH5, MSL1, MSL3, MSRB1, MST1, MSTO1, MT1X, MT2A, MTA1, MTA2, MTCH1, MTF2, MTG1, MTHFD1, MTHFR, MTMR11, MTMR2, MTO1, MTUS1, MTX1, MUS81, MUTYH, MVB12A, MVD, MX1, MXD3, MYBBP1A, MYD88, MYL6, MYL6B, MYO15B, MYO18A, MYO7A, MYO9B, MYSM1, MZF1, N4BP2L2, NAA10, NAA25, NAA40, NABP1, NABP2, NACA, NADSYN1, NAGK, NAGPA, NAGS, NAPA, NAPEPLD, NAPRT, NARF, NARS1, NAT9, NBEAL2, NBPF14, NBPF26, NBPF9, NCAPD2, NCAPG2, NCAPH2, NCF1, NCK1, NCKIPSD, NCLN, NCOR2, NDEL1, NDRG2, NDRG4, NDUFA10, NDUFA11, NDUFAF7, NDUFB10, NDUFS2, NDUFS3, NDUFS7, NDUFV1, NECAB3, NECAP1, NECAP2, NEDD1, NEDD4L, NEIL1, NEIL2, NEK1, NEK8, NEK9, NELFCD, NELFE, NEMF, NEURL4, NF1, NF2, NFATC4, NFE2L1, NFKB2, NFKBIA, NFKBID, NGDN, NGLY1, NICN1, NID2, NIP7, NISCH, NIT1, NIT2, NKIRAS2, NKTR, NLK, NLRC5, NME3, NME4, NMRAL1, NMRK1, NNT, NOC3L, NOL11, NOL3, NOL8, NOMO1, NONO, NOP16, NOP2, NOP53, NOP56, NOSIP, NOTCH4, NOXRED1, NPAS2, NPC1, NPEPPS, NPHP1, NPHP3, NPHP4, NPIPA1, NPIPB4, NPM2, NPR2, NPRL2, NR1H2, NR1H3, NR2C1, NR2C2, NR3C1, NRBP2, NSD1, NSMAF, NSMCE1, NSMF, NSUN5, NT5C, NT5C2, NT5C3B, NT5DC2, NUBP2, NUCB1, NUCLEOLIN, NUDT17, NUDT22, NUDT5, NUDT6, NUDT8, NUMA1, NUP160, NUP54, NUP62, NUP85, NUP88, NXF1, OAZ1, OBSL1, OCEL1, OCIAD2, OGFOD2, OGG1, OGT, ORAI1, ORC2, ORMDL1, OS9, OSBPL2, OSGEPL1, OST4, OTUB1, OTUD5, OVGP1, OXA1L, OXSM, P2RX4, P3H1, P3H3, P4HA2, P4HTM, PA2G4, PABIR3, PABPC1, PABPC4, PACS2, PADI1, PADI2, PAF1, PAN2, PAQR6, PARN, PARP1, PARP10, PARP9, PAWR, PAX6, PAXX, PBXIP1, PCBP2, PCBP4, PCCB, PCK2, PCNX2, PCSK4, PCSK7, PCYT1A, PCYT2, PDCD2L, PDCD6, PDE4DIP, PDGFC, PDHB, PDLIM4, PDPR, PDXDC1, PDZD11, PDZD7, PELP1, PER1, PER3, PEX1, PFAS, PFDN5, PFKL, PFKM, PGAP1, PGAP2, PGAP3, PGGHG, PHAF1, PHB2, PHC1, PHF1, PHF12, PHF19, PHGDH, PHIP, PHKG2, PHLDB1, PHPT1, PI4KA, PIANP, PIAS3, PICK1, PIDD1, PIEZO1, PIGA, PIGH, PIGO, PIGQ, PIGS, PIGT, PIGV, PIH1D1, PIK3C2B, PIK3CA, PILRB, PIN1, PINK1, PIP4K2C, PIP4P1, PIP5KL1, PISD, PITPNM1, PITRM1, PKD1, PKD2, PKN1, PKP3, PLAGL1, PLCB2, PLCD1, PLCD4, PLD2, PLD3, PLEKHA1, PLEKHG3, PLEKHG5, PLEKHH2, PLEKHJ1, PLEKHM2, PLEKHN1, PLK2, PLK3, PLOD3, PLPBP, PLPP5, PLSCR1, PLSCR3, PLXDC1, PLXNB1, PLXNB2, PLXNB3, PML, PMM1, PMM2, PMPCA, PNISR, PNKP, PNP, PNPLA2, PNPLA6, PNPO, PNPT1, PODXL, POFUT2, POGLUT2, POGZ, POLD1, POLE3, POLG, POLK, POLL, POLM, POLR1C, POLR2E, POLR2G, POLR2I, POLR3C, POLR3GL, POMGNT1, POMT1, POMT2, POMZP3, POP5, POR, PORCN, POT1, PPFIA4, PPIA, PPIE, PPIL2, PPM1F, PPM1M, PPME1, PPOX, PPP1CA, PPP1R12C, PPP1R16A, PPP1R35, PPP1R7, PPP1R8, PPP2CB, PPP2R1B, PPP2R2A, PPP2R2B, PPP2R2D, PPP2R3B, PPP2R5D, PPP4C, PPP5C, PPT1, PQBP1, PRB3, PRC1, PRDM5, PREB, PREX1, PRG2, PRICKLE3, PRICKLE4, PRIM1, PRKAG1, PRKAG2, PRKCSH, PRMT2, PRMT5, PROSER3, PRP4K, PRPF31, PRPF38B, PRPF39, PRPF40B, PRR11, PRR14, PRR29, PRR5, PRRC2A, PRRG2, PRRT3, PRX, PSD4, PSMA1, PSMA4, PSMB10, PSMB4, PSMB8, PSMB9, PSMC1, PSMC3IP, PSMC4, PSMC5, PSMD10, PSMD11, PSMD12, PSMD13, PSMD2, PSMD4, PSMD8, PSME1, PSME2, PSRC1, PTBP1, PTBP2, PTCD3, PTCH1, PTDSS2, PTGES2, PTGS2, PTK7, PTMA, PTPN18, PTPN21, PTPN6, PTPRF, PTPRM, PTPRS, PTPRZ1, PTTG1, PWP2, PWWP3A, PYCR1, QARS1, QKI, QRICH1, QSER1, QTRT1, R3HCC1, RAB11FIP1, RAB15, RAB24, RAB26, RAB34, RAB3IP, RAB43, RAB4B, RAB7A, RABEPK, RABGGTA, RABGGTB, RABL6, RACK1, RAD17, RAD23A, RAD50, RAD51D, RAD52, RAD54L2, RAD9A, RALGAPA1, RALGDS, RAN, RANBP1, RANBP3, RANGRF, RAP1GAP, RAPGEF3, RASSF4, RASSF7, RAVER1, RBBP7, RBCK1, RBM25, RBM3, RBM33, RBM39, RBM41, RBM45, RBM5, RBM6, RBM8A, RBMX, RC3H2, RCCD1, RCHY1, REC8, RELA, RELB, RELL2, RELT, REPS1, REST, RETREG2, REV1, REX1BD, REXO2, RFC5, RFNG, RGL2, RGL3, RGP1, RGS12, RGS2, RHBDF1, RHBDF2, RHBG, RHOC, RHOT2, RHPN1, RIN3, RIOK1, RIOK3, RIPOR1, RLIG1, RMC1, RMND5B, RMP64, RNASEH2A, RNASEH2B, RNASEH2C, RNASEK, RNF10, RNF103, RNF123, RNF126, RNF167, RNF185, RNF207, RNF213, RNF214, RNF215, RNF220, RNF40, RNF44, RNH1, RNPC3, RNPEPL1, ROBO3, ROMO1, RPAIN, RPAP1, RPGR, RPL10, RPL10A, RPL11, RPL13, RPL13A, RPL14, RPL17, RPL18, RPL18A, RPL19, RPL23, RPL28, RPL3, RPL30, RPL31, RPL37A, RPL38, RPL4, RPL6, RPL7A, RPL8, RPL9, RPLP0, RPLP1, RPP21, RPP30, RPRD1A, RPS10, RPS11, RPS13, RPS15, RPS15A, RPS16, RPS17, RPS18, RPS2, RPS20, RPS23, RPS26, RPS27, RPS27A, RPS27L, RPS28, RPS3, RPS4X, RPS6KB1, RPS6KB2, RPS7, RPS9, RPSA, RRAS, RREB1, RRM2, RRP12, RRP8, RSKR, RSRC2, RSRP1, RTF2, RTTN, RUFY1, RUNDC3A, RUSC1, RUVBL2, RWDD2B, S100A13, SACS, SAFB, SAMD8, SAMD9L, SAMHD1, SAP30BP, SART1, SASS6, SAT2, SBF1, SCAMP2, SCARB1, SCARB2, SCHIP1, SCLY, SCNN1D, SCRIB, SCRN2, SCYL1, SDC3, SDK1, SEC13, SEC14L1, SEC14L2, SEC23A, SEC24C, SEC31B, SELENOS, SEMA3B, SEMA4B, SEPTIN3, SEPTIN4, SEPTIN5, SEPTIN7, SERAC1, SETD4, SETD5, SETD6, SETDB1, SETMAR, SF1, SF3A2, SF3B1, SFI1, SFT2D1, SGCE, SGK1, SGSM2, SGSM3, SH2D3A, SH3BP2, SH3TC1, SH3TC2, SHFL, SHISA5, SHKBP1, SHMT2, SHPRH, SIGMAR1, SIMC1, SIPA1, SIPA1L1, SIRT2, SIRT6, SIRT7, SKIC2, SKIL, SLAIN2, SLC10A3, SLC12A4, SLC12A6, SLC20A1, SLC22A5, SLC25A1, SLC25A11, SLC25A3, SLC25A37, SLC25A39, SLC25A45, SLC26A6, SLC27A1, SLC29A1, SLC2A1, SLC2A11, SLC2A4RG, SLC2A6, SLC33A1, SLC33A2, SLC35A5, SLC35B1, SLC35C1, SLC35H1, SLC37A4, SLC38A7, SLC39A10, SLC39A9, SLC3A2, SLC41A3, SLC44A1, SLC44A2, SLC48A1, SLC4A11, SLC4A2, SLC50A1, SLC52A2, SLC52A3, SLC5A6, SLC66A1, SLC6A9, SLC75A1, SLC7A6, SLC7A6OS, SLC9A6, SLU7, SLX4, SMAD3, SMARCA1, SMARCB1, SMARCC2, SMARCD3, SMARCE1, SMC4, SMIM15, SMOX, SMPD4, SMTN, SMYD2, SNAP23, SNRNP25, SNRNP48, SNRPA1, SNRPE, SNX15, SNX16, SNX17, SNX21, SNX22, SNX27, SOCS2, SORBS3, SPACA6, SPAG4, SPAG5, SPAG7, SPAG8, SPATA20, SPATA7, SPECC1L, SPEG, SPG7, SPHK1, SPIN3, SPINT2, SPOCD1, SPRYD3, SPSB3, SPTAN1, SRA1, SREBF1, SREK1, SRP14, SRRM1, SRRM2, SRSF1, SRSF2, SRSF4, SRSF5, SRSF7, SSB, SSBP4, SSH3, SSR2, SSR4, SSRP1, SSX2IP, ST3GAL1, STARD10, STARD3, STARD3NL, STARD5, STARD9, STAT2, STAT5B, STAT6, STIL, STING1, STK11, STK16, STK40, STMN1, STOML2, STRADA, STRN4, STUB1, STX10, STX16, STX18, STX4, STXBP2, SUGP2, SULF2, SUN1, SUN2, SUOX, SUPT6H, SUPT7L, SYMPK, SYNE2, SYNE4, SYNM, SYT8, SYTL1, SYTL3, SYVN1, SZT2, TAB3, TACO1, TAF15, TAF1C, TAF1D, TAF6, TAF9B, TAFAZZIN, TAMM41, TANC1, TAP1, TAPBPL, TARDBP, TASOR2, TATDN1, TBC1D20, TBC1D25, TBCA, TBCE, TBK1, TBL3, TCAIM, TCEA2, TCEAL4, TCF25, TCF3, TCF4, TCF7, TCIRG1, TCOF1, TDG, TDRKH, TECR, TEDC2, TEFM, TEPSIN, TERF2, TFAP2A, TFAP4, TFG, TFPI, TGFB1I1, TGFBI, TGOLN2, THADA, THAP7, THBS1, THOC1, THOC6, THOP1, THUMPD1, TIAL1, TIMCC, TIMELESS, TIMM10B, TIMM17B, TIMM21, TINAGL1, TINF2, TJAP1, TJP2, TKFC, TKT, TLN2, TM4SF1, TM7SF2, TMC6, TMED9, TMEM107, TMEM116, TMEM120A, TMEM126B, TMEM132A, TMEM138, TMEM141, TMEM145, TMEM147, TMEM150A, TMEM161A, TMEM175, TMEM184A, TMEM185A, TMEM191B, TMEM191C, TMEM205, TMEM208, TMEM214, TMEM218, TMEM222, TMEM234, TMEM25, TMEM250, TMEM259, TMEM33, TMEM41B, TMEM59L, TMEM79, TMEM80, TMEM8B, TMEM91, TMEM94, TMEM98, TMSB4X, TMTC4, TMUB2, TMX2, TNFAIP2, TNFRSF10B, TNFRSF14, TNFRSF25, TNK1, TNRC6A, TNS3, TONSL, TOP3B, TOPBP1, TOX4, TP53, TPCN1, TPM1, TPM2, TPM3, TPM4, TPP1, TPP2, TPR, TPT1, TRA2A, TRABD, TRAF4, TRAPPC11, TRAPPC13, TRAPPC4, TRAPPC6B, TRERF1, TREX1, TRIM16, TRIM2, TRIM21, TRIM22, TRIM27, TRIM28, TRIM31, TRIM33, TRIM41, TRIM66, TRIM69, TRIP10, TRIP6, TRMT1, TRMT13, TRMT2B, TRMT6, TRMU, TRNAU1AP, TROAP, TRPM4, TRPM7, TRPT1, TRPV1, TSC1, TSC2, TSEN2, TSEN34, TSEN54, TSLIG2, TSLIG3C, TSPAN1, TSPAN17, TSPAN31, TSPAN4, TSPYL2, TSSK4, TSTD1, TTC14, TTC19, TTC23, TTC3, TTC31, TTC5, TTC8, TTLL3, TTLL6, TUBA1A, TUBA1B, TUBA4A, TUBB6, TUBB8, TUBGCP4, TUBGCP6, TXNDC12, TXNRD2, TYMP, U2AF1, U2AF1L4, UAP1L1, UBA5, UBA52, UBC, UBE2D3, UBE2Q1, UBE2T, UBE2V1, UBE3A, UBL5, UBQLN1, UBR1, UBXN1, UBXN11, UBXN4, UBXN6, UCK1, UCKL1, UGP2, UHMK1, ULK2, ULK3, UNC119, UNC13D, UNC45A, UNC93B1, UQCRC1, UQCRQ, UROD, USE1, USF2, USP11, USP14, USP15, USP16, USP20, USP21, USP34, USP39, USP42, USP5, UVSSA, VAMP1, VARS1, VARS2, VASH2, VAT1, VCP, VDAC2, VEPH1, VIM, VMA12, VPS13B, VPS13D, VPS16, VPS26C, VPS28, VPS37A, VPS51, VPS52, WAC, WBP1, WDR11, WDR12, WDR13, WDR19, WDR24, WDR45, WDR46, WDR48, WDR54, WDR55, WDR6, WDR70, WDR73, WDR74, WDR81, WDR83, WDR90, WDR97, WDTC1, WFDC2, WHR1, WHRN, WRAP53, WWP2, XAB2, XBP1, XPNPEP1, XPO1, XPOT, XRCC1, YARS1, YBX3, YDJC, YIF1A, YIF1B, YIPF3, YJU2B, YWHAB, ZBED11, ZBTB17, ZBTB21, ZBTB35, ZC3H11A, ZC3H14, ZC3H18, ZCCHC18, ZCCHC8, ZDHHC12, ZDHHC13, ZDHHC23, ZDHHC4, ZDHHC5, ZFAND1, ZFAND2B, ZFC3H1, ZFP62, ZFP69B, ZFPL1, ZFTA, ZFYVE19, ZFYVE26, ZGPAT, ZKSCAN1, ZMIZ2, ZMYM2, ZMYM3, ZMYM5, ZNF10, ZNF12, ZNF160, ZNF181, ZNF226, ZNF232, ZNF248, ZNF266, ZNF275, ZNF276, ZNF3, ZNF311, ZNF317, ZNF333, ZNF34, ZNF383, ZNF419, ZNF438, ZNF446, ZNF517, ZNF518B, ZNF577, ZNF587B, ZNF593, ZNF598, ZNF653, ZNF655, ZNF662, ZNF692, ZNF7, ZNF711, ZNF714, ZNF76, ZNF789, ZNG1A, ZNHIT6, ZSCAN2, ZSCAN25, ZSCAN31, ZSWIM7, ZSWIM8, ZSWIM9, ZWINT, ZYX, ZZZ3
